Paper: PMC5830958
Gene lists read by software from the paper's tables and supplementary files (Rummagene). Names were converted to human gene symbols, whatever the organism studied; row order is not kept.

Column: mmc2.xlsx-Sheet1-Unnamed_1
Caption: genes, only 159 were commonly upregulated and 28 commonly downregulated in the two groups (**Table S4**)  Table S4. Shared Genes between NHP iPSC-CMs and Human iPSC-CMs after 24-hour Hypoxia
Genes (159): ABCB6, ADM, AK2, AK4, ALDOA, ALDOC, ALKBH5, ANG, ANGPTL4, ARLN, ARRDC3, BEND5, BHLHE40, BHLHE41, BNIP3, BNIP3L, C8orf58, CA9, CAMK1D, CCNG2, CDKN1A, CDKN1C, CEMIP, CERS1, CLK1, CLK3, CLK4, CNNM2, CPOX, CREBRF, CXCR4, CYGB, DBP, DDIT3, DDIT4, DNAJB9, ECRG4, EFNA3, EGLN1, EGLN3, ENO1, ENO2, ERO1A, FAM13A, FAM162A, FAM216A, FAM219A, FEM1C, FNIP1, FOSL2, GAPDH, GBE1, GLIS2, GNA13, GPI, GXYLT2, GYS1, H2AC25, H2AC6, H2BC5, HELZ, HERC3, HILPDA, HK2, IER5L, IGFBP3, INSIG2, IRF2BP2, JMJD6, KCTD11, KDM3A, KDM4C, KLHL24, LDHA, LIMD1, LNPK, LOX, LOXL2, LRRC58, LYSMD3, MAFF, MANBA, MAP2K1, MLLT3, MNMIP1, MXI1, NAMPT, NCKIPSD, NDRG1, NELFA, NFIL3, NFIX, NOL3, NR1D1, NUPR1, OSGIN2, P4HA1, PAWR, PDK1, PDK3, PDLIM4, PFKFB3, PFKFB4, PFKP, PGAM4, PGK1, PGM1, PHC3, PHF3, PIM3, PJA2, PLCD1, PLEKHA2, PLOD2, PNRC1, POFUT4, PPP1R15A, PPP1R3B, PPP1R3C, PPP2R5B, PTP4A1, PTPRU, RAB11FIP5, RAB3A, RBPJ, RHOT1, RIOK3, RLF, RNF150, RORA, RRAD, RRAGD, RYBP, SAP30, SCD, SEC24A, SERPINB9, SERTAD2, SLC25A36, SLC2A1, SMAD9, SPATA13, STC1, STC2, TET1, TET2, TIPARP, TMEM45A, TNIP1, TPD52, UAP1L1, UNC119, VEGFA, WASF2, WDR45B, ZFP36L2, ZNF25, ZNF292, ZNF395

Column: mmc2.xlsx-Sheet1-Unnamed_6
Caption: genes, only 159 were commonly upregulated and 28 commonly downregulated in the two groups (**Table S4**)  Table S4. Shared Genes between NHP iPSC-CMs and Human iPSC-CMs after 24-hour Hypoxia
Genes (28): BMP4, CEMIP2, E2F4, EID2, EWSR1, FJX1, FUS, GINS2, HNRNPAB, HNRNPM, HOPX, HYAL2, LBR, MARCKSL1, MAT2A, MCM3, MCM6, MTA2, MYBL2, NSMCE4A, RCC2, RFX5, RUVBL1, TACC3, TM4SF1, TUBA1A, ZNF302, ZWINT
